Paper: PMC12105798
Source: Rummagene, which extracts columns of genes from supplementary tables. Genes are given as human symbols even where the study used another organism, and not in the table's order.

Column: rsob.240337.nxml-Table_1-cytokines_released_by_SCs_in_the_TME
Genes (6): IL6, BDNF, CCL2, CXCL5, NGF, CCL7
